Paper: PMC2844352
Gene lists read by software from the paper's tables and supplementary files (Rummagene). Names were converted to human gene symbols, whatever the organism studied; row order is not kept.

Column: 1471-2261-10-11.nxml--Host_gene
Caption: the introns of protein-coding genes (host genes) and show high co-expression with the host genes[**2**]  Deregulated miRNAs that are located in the introns of protein-coding genes and host genes as well as the functions of host genesUNC45BEGFL7CTDSP1DNM2/DNM3DNM3MYH7B
Genes (5): CTDSP1, DNM3, EGFL7, MYH7B, UNC45B

Column: 1471-2261-10-11-S2.XLS-miR-target_from_TarBase-target_name
Caption: clues to the functions of miRNAs. We obtained experimentally validated miRNA targets from TarBase [**2**]  Additional file 2Data on miR-target from Tarbase and miR-target from literature  Click here for file
Genes (178): ABHD11, ADAR, ADPGK, AGMAT, AGRN, ANKIB1, ANKRD29, ANP32B, ANPEP, ANXA2, AP3B1, AP3D1, ARCN1, ARF3, ARF4, ARHGAP29, ARHGEF18, ARID1A, ARID2, ASH2L, ATP6V0A1, AXL, BACE1, BCKDHB, BLCAP, BRI3BP, CAND1, CAP1, CAV2, CDCP1, CDK14, CERS2, CHST11, CHSY1, CLCN3, COIL, CORO1C, CPOX, CSRP1, CTSC, DDX5, DHX15, DLL1, DNAJB1, DNMT3A, DNMT3B, EGFR, EHMT1, EHMT2, EML4, EPB41L4B, F2, FBLN2, FERMT2, G6PD, GAK, GCFC2, GCH1, GJA1, GNPDA2, GNPNAT1, GOLGA7, GPD2, H3-3B, H3C11, H3C2, HACD2, HACD3, HCN2, HCN4, HDAC4, HPS4, HSPA1A, HSPD1, IFT52, IGF1, INPP5F, INSIG1, IP6K2, IQGAP3, ITGB4, KCNJ2, KCNQ1, KIF2A, LASP1, LIN7C, LRP1, LRRC8A, LZTFL1, MET, MMD, MOV10, MRC2, MTHFD2, MTMR12, MTX1, MXD4, MYC, NELFCD, NETO2, NFIA, NOTCH2, NRP1, OAT, OSBPL7, PDCD4, PDLIM7, PGM2, PICALM, PLEKHB2, POGK, POLA2, POLR2K, POM121, PPIB, PREX1, PRSS21, PTBP1, PTBP2, PTEN, PTMA, PTPRF, PWP1, PXYLP1, RAB11FIP2, RABGAP1L, RABL2A, RABL2B, RFT1, RNF138, RNF213, SAC3D1, SDC4, SEC23IP, SERP1, SERPINB5, SFXN1, SH2D4A, SH3BGRL3, SH3PXD2B, SHTN1, SLC16A9, SLC25A1, SLC25A22, SLC25A30, SLC44A1, SLC45A3, SMAD1, SNX6, SOX6, SRSF9, SRXN1, SSNA1, SYNE1, TAGLN2, TDP1, THBS1, TIMP3, TLCD3A, TMSB4X, TNS4, TPM1, TPM2, TPM3, TPM4, TRAPPC3, TRIM2, TSPAN4, TWF1, UHMK1, UHRF1, UNC93B1, UST, VCAM1, WDFY1, XPO6, YWHAQ, ZNF264

Column: 1471-2261-10-11-S3.XLS-TF-miRNA-TF
Caption: which 14 unique TFs regulate 6 of the 17 deregulated miRNAs (see Additional File **3**)  Additional file 3Relationship between TFs and deregulated miRNAs in rat myocardium with AMI  Click here for file
Genes (8): BMP2, GATA1, MYC, MYCN, MYF6, NFKB1, RUNX1, YY1
